Paper: PMC12315497
Gene lists read by software from the paper's tables and supplementary files (Rummagene). Names were converted to human gene symbols, whatever the organism studied; row order is not kept.

Column: ALR-15-837-s001.docx-1-Gene
Genes (6): GAPDH, IL13, IL4, IL5, KIT, TNF
